Paper: PMC4383520
Gene lists read by software from the paper's tables and supplementary files (Rummagene). Names were converted to human gene symbols, whatever the organism studied; row order is not kept.

Column: MI2015-793764.pdf-5-Unnamed_0
Genes (5): IL10, IL17A, IL23A, RORC, TNF
